Paper: PMC6765226
Source: Rummagene, which extracts columns of genes from supplementary tables. Genes are given as human symbols even where the study used another organism, and not in the table's order.

Column: LSA-2019-00413_TableS2.xls-Sheet1-Supplementary_Table_2_Antibody_information
Genes (16): AMT, CDKN2A, GCAT, GCSH, GLDC, GLO1, KLF4, MYC, NANOG, PHGDH, POU5F1, PSAT1, PSPH, SHMT1, SHMT2, SOX2
